Paper: PMC8329493
Source: Rummagene, which extracts columns of genes from supplementary tables. Genes are given as human symbols even where the study used another organism, and not in the table's order.

Column: Table_2.docx-0-Gene
Caption: Primers were synthesized by Sangon Biotech Co., Ltd. (Shanghai, China) and are listed in **Supplementary Table 2**  Click here for additional data file
Genes (6): BMI1, FOXO3, GAPDH, HES1, MSI1, PINK1
